Source: Rummagene, which extracts columns of genes from supplementary tables. Genes are given as human symbols even where the study used another organism, and not in the table's order.

Genes (97): CCPG1 RHBDL1 RB1CC1 ACACB ST6GALNAC2 CCDC91 TANC2 GAS2L1 PRR5 SLC39A13 SFTPD TPT1 FUCA2 LRCH4 NEK11 IL7 TKT CPVL CCNB3 ATG4C HNRNPK HACD3 RAPSN ARHGAP15 PCSK6 MTMR1 CASK NSUN7 PLP2 THAP1 PHKA1 FLCN TRPM8 SLC27A4 TARS3 KHDRBS1 DCTN2 CD6 PLAUR PPP2R5A TARBP2 USP48 NRG1 ECHDC1 TP53BP1 FOXRED2 HADHB RNF24 DNMT3A DCTPP1 SMC4 SATB2 CCT6A TAOK1 FAM3A ZC3H14 ADAM15 IFNLR1 EME1 MAGED1 TMC4 CKAP2 FN1 BAZ1A PDGFRB NSFL1C COL15A1 RAPGEF2 NISCH DNAH9 RPL34 UBAP2 CPA5 FAT3 NEK9 VPS54 CNKSR3 DCUN1D5 FLT3 GBF1 LAS1L HIBADH PTPRU DLGAP4 TNIK RAB26 SRPK2 PTPRS RGS22 MATN2 PLD1 SLC26A9 SRP54 QDPR ZNF347 TTLL7 CAPN7
Column: DataSheet_1.xlsx-Table_S3_Top_100_spliced_differ-Gene_Symbols
Caption: via Applied Biosystems (Vilnius, Lithuania). All primers used in this study were listed in **Supplementary table 1 (Table S1**)  Click here for additional data file

Genes (65): HNRNPU SRSF2 HNRNPC SYNCRIP ESRP2 HNRNPM NOVA1 MBNL1 SF1 ELAVL2 SRSF5 KHSRP HNRNPLL SRSF6 HNRNPH2 RBFOX2 CELF1 SRSF7 PTBP2 HNRNPDL RBM25 RBM5 RBMX HNRNPF ELAVL4 HNRNPA0 SRSF10 KHDRBS2 TIA1 SRSF4 PTBP1 HTRA2 SRP54 RBM4 HNRNPD YBX1 IGFBP7 ZRANB2 TIAL1 CELF2 SLU7 HNRNPL SRSF3 PSMD4 SRRM1 SFPQ SF3B1 SRSF9 QKI KHDRBS1 TARDBP HNRNPK SRSF1 KHDRBS3 HNRNPA1 HNRNPH1 HNRNPH3 ESRP1 PCBP2 ELAVL3 DAZAP1 ARSF HNRNPA3 ELAVL1 FMR1
Column: DataSheet_1.xlsx-Table_S4_correlation_analysis-symbol
Caption: via Applied Biosystems (Vilnius, Lithuania). All primers used in this study were listed in **Supplementary table 1 (Table S1**)  Click here for additional data file

Paper: PMC9260696
